Paper: PMC4716855
Gene lists read by software from the paper's tables and supplementary files (Rummagene). Names were converted to human gene symbols, whatever the organism studied; row order is not kept.

Column: jcav07p0214s1.xls-C666-1-Unnamed_6
Caption: **Additional File 1**  Table S1  Click here for additional data file
Genes (268): SPTLC2 CSNK1G3 ZNF831 SLC17A6 KCNK9 TIMM29 DYSF IL22RA2 ZNF419 PREP IPO11 NACA2 KLHL14 CAVIN4 NRG2 CSMD3 HFM1 HINT1 CDH18 ANAPC5 PDHA2 VCX2 ZNF624 CNBD1 GDI2 MGST1 TTC27 TMEM182 TSN APPL2 PINX1 ABCA12 COL6A2 SLC25A53 ORC5 LIFR ISM1 WAPL SEMA3A ZBP1 ALG10B CITED4 ITGB8 SLCO4C1 C1orf87 ZNF16 SPATA6 LRRFIP1 ST3GAL1 TRAT1 LARGE1 TGIF2LY SFXN2 BNC1 PLCXD2 ZNF804B C16orf82 EGLN3 PHTF2 SNTG1 CDHR3 DUSP14 CHD6 AGTR1 NICN1 HEPACAM2 CFD ADAM18 ACTB SMUG1 CEP162 UBE2D1 GLYATL2 RAPGEF2 RTCB HSDL2 TNFSF4 LRP12 KCNV1 DOK7 SLC25A13 NTRK2 TLE3 SLC7A11 WDTC1 RGS2 HCN1 PHF3 SNX2 SAMD15 IRX4 TMPRSS15 MDFIC OR14I1 EDN3 ILKAP FBXO33 DAP INPP4A PPM1L TMEM273 LRRC37A3 MARVELD1 PPM1D ZNF207 PIGX ATP5MJ APLN THEMIS ARF6 MEP1A PCDH17 ADRB1 WNT5A PCDH18 TCIM DNAAF5 UTP18 NUDT6 CEBPD HTR2A CYP26A1 PGRMC2 CYP2J2 TEP1 PCF11 MBNL1 HEG1 WSCD1 UST TLR5 PCMT1 LRRC14B USP25 RCVRN CYRIA HNRNPLL SCN9A RFPL4B CPEB2 MSLN PDGFRL FUZ KCNA2 PSIP1 ADRA2A CHST9 TPK1 EEF2KMT RPL37A CDH2 EPHA7 EDNRB TOX GPR158 HSPA4 GABRG3 MSH2 PLSCR5 PITPNA RFTN1 MICAL2 PLEKHF2 ADIPOQ PRKCA RHBDD3 TNIK BARHL1 GATA3 KCNH5 SEC14L6 MAP1B SIPA1L1 CDS1 VAPA GPATCH2L STK31 DPY19L3 ROBO2 AK9 STEAP1 RAB3C FERD3L DOCK2 RAP2A ICOS C1QL2 SYN3 GZMM C4orf33 OTOS KLHL26 FGF10 EFCAB11 KLRB1 LRRD1 ITLN1 TGFB2 LTBP1 MED27 SLC16A7 LANCL1 ADCK1 PPP4R2 SEMA3D CYTL1 ATP13A2 EFCAB5 ATXN3L FAM186B RAB12 MAP6D1 ST3GAL2 BCL2L11 ZNF248 SIM1 OR5B21 ACTR3B PTGIS WDSUB1 RFC3 USP47 SPMIP10 METTL15 LHFPL4 GTF2E1 ULK4 GHSR EP300 GCNT1 HOXB8 CCDC81 DBN1 OR4K15 PITX2 CUL3 PDCD6IP CT83 UTRN MYT1 NEK7 CYP46A1 PTPN20 CD9 FMN1 HS3ST3B1 PIK3R1 BTBD16 UFM1 MBD4 CUEDC1 FIP1L1 FAM194C SMC3 TMED1 LURAP1L FAM135B PABPC4L TSG101 PLEKHG1 TES PAM GLI3 LCP1 RTEL1 SPOCD1 GABRP REEP3

Column: jcav07p0214s1.xls-C666-1-Unnamed_8
Caption: **Additional File 1**  Table S1  Click here for additional data file
Genes (270): FGL1 GAS2L1 TFEC PXDNL C10orf71 TDRD1 ASXL3 NYAP2 UACA SLCO6A1 ODAM ATP6V1G3 CDH6 TAF2 VEZF1 POU4F1 CALCR TINAGL1 SLC30A5 LMO3 GLYATL1 TNFSF10 CDH2 P2RY1 EPM2A IPO5 RAP1GDS1 FAM241A C5orf15 INIP VASH1 SEMA3D PADI2 SRSF7 XKR6 C7orf33 EFNA5 RRAGC RPUSD1 FSTL5 VWC2L ELAVL4 INTS2 LDLR ABHD10 EGFL6 SYPL1 SP4 PPIC MARCKS AIPL1 SUSD4 TFAM ANKRD16 PTGFR LMNB1 KCNA4 KCNK9 GPR6 NFIA SUSD2 CCDC169-SOHLH2 TPRG1 NBEA ARPP21 ABCC5 DNAH5 TDRD3 MGST3 IRX2 C12orf75 HCN2 RBFOX1 C7orf25 MYH13 ATIC RNF216 ERBB4 PURA DPF3 NLGN4X MRPS30 PDCD5 SCARF1 RHOJ B4GALT5 DDX52 GALC ZMAT4 OPN4 CA8 ZNF148 HNRNPA1 MCM4 TAB2 ISX GBE1 DCAF4L2 NR2E3 ELF2 PRDX6 CPB1 OR4K14 PAPSS1 PPP1R3A GLRX2 CHRAC1 CCK VIPAS39 PLEKHG6 IGFBP2 ZIC4 ZNF608 MICAL2 KIF21A TMBIM6 GYPC SENP5 NPY DAZL CA10 FANCF ALKBH1 ID2 NR2C2 PCMTD2 TBX2 LTBP1 SP8 SH2D7 ESX1 SDHA FOXI1 COG4 ITLN2 FAM110C SUN1 ASPG CC2D2A CYP26B1 FBXO8 AGTPBP1 ADGRB3 PHACTR3 AVEN SH3GL3 PPIP5K2 CDH8 SAXO5 XPNPEP2 CACNG5 RBMS3 OXR1 CTPS1 XIRP2 LRCH1 FOXB2 TASP1 ZNF25 CARM1 PTPRT MTMR14 CNTNAP5 CDC42SE2 JADE1 ATXN7L3B EVL POLQ NRP2 SPRY1 IDO1 GAL3ST1 PLPPR1 ZGPAT OSGEP IFNGR1 RICTOR TRPS1 RPL39L SPTSSA CCDC66 SUCLA2 CAV2 CCDC144A HERC2 SPIN4 SLC6A4 RAD51AP2 STOML3 EFCAB12 PDZRN3 ANKIB1 KCNK12 MORC1 MON1B B3GALNT1 UNC50 CFAP418 KLHL13 TMEM212 GPC1 DUSP22 TSLIG3A CCDC90B DOK3 PCDH11Y EDN3 GRIK2 PRDM1 TBX18 PRSS23 GRM3 MYOF RAMP1 KDM8 RNF34 FGF16 MYO3A SYT15 PTCD2 N4BP1 CYP17A1 VCX3B DIO2 NDUFV2 LAMA2 TEAD1 EPHA4 STEAP2 SLC15A4 PLEKHA1 FBXO7 PSMD11 GPAM PTP4A2 AKAP12 R3HDM4 NFAM1 TAFA2 TLE3 LRFN5 HTR1A POLR1F BNC2 C2orf76 PECAM1 NTNG2 RHO SPATC1L AK8 RAET1E KCNA3 ZNF549 FLRT2 CPEB2 APCDD1 BPNT2 MARCHF7 COMP SYTL1 SFRP5 ZFAT TLX3 LGSN ADGRF1 KCNK13 OSMR SNTN L3MBTL2 CEBPD

Column: jcav07p0214s1.xls-C666-1-Unnamed_10
Caption: **Additional File 1**  Table S1  Click here for additional data file
Genes (142): VPS50 TMEM222 ZNF773 STPG2 C1QTNF7 ENPP2 CNTNAP2 PEX11G FTCD FIG4 MPDZ PAK2 AFG2A KHDRBS2 DDX31 HOXB9 CDC7 BSG SMARCA4 EPHA5 ERC2 LPP LPXN COL22A1 RTP5 DPP6 PDE4D SYNPR GAS7 GALM PARD3B CCDC186 ST6GAL1 COA5 OCA2 OSMR LYRM7 TEX2 PRKDC TMEM132C AGBL4 SPIDR DAG1 FSCN1 PDLIM7 CRTC1 CCDC171 NSRP1 TDRD9 CBX5 MTCL1 PARVA GUCA1C DIAPH3 NRXN3 TDP1 SLC43A2 PLD1 PTPRK MAGI2 STEAP3 FSTL4 BRIP1 MTUS1 RUBCNL NOCT KLHL33 ANKRD42 CPS1 PMEPA1 EYS ABCB5 C19orf38 THSD4 BAZ2B ARFRP1 FAM199X CCDC127 LRPAP1 SLC12A8 CPNE8 DKK2 SCN7A CABIN1 GIN1 SDHB ADGRF5 TRAPPC9 CTNND2 SNX24 RBM20 RYR3 MED25 PARL IFT122 KIAA1958 MED16 LNX1 UEVLD SPAG16 LARGE1 RGS6 ESRRB SYNRG FMNL3 PRR27 KRIT1 DKK3 ASCC3 RASGRP3 NOXRED1 PHLDB2 ADAM2 LRP11 C1orf87 UCHL5 MRPS27 STXBP5L ROBO1 TBC1D2B ZFPM2 FCSK FREM2 LHFPL3 EWSR1 DOCK10 CNTNAP5 WDFY3 WBP1L STK32B BCAS3 ZFYVE27 FGD5 RBM44 ME3 RANBP17 EML1 TRAK1 MTHFD1L BPIFC CCDC178 CSMD3

Column: jcav07p0214s1.xls-Raji-Upperstream
Caption: **Additional File 1**  Table S1  Click here for additional data file
Genes (411): CD109 ZFPM2 CLDN12 GULP1 CACNG3 KCNK2 AVPR1A PRR32 CD63 BARX1 ACO1 MYCN CTNNA2 PGR BIRC6 MOGAT1 TENT5C CD180 VPS35L PRMT6 EYA1 KCND3 GPR158 ZNF805 PPDPFL STK31 GNAQ DACH2 KIAA1217 PAOX DHX30 IL15 RBL1 TBL1XR1 SLC25A27 TNIP2 GJA10 NR2F1 ACSM2B SMC2 TPRG1 RTN4RL1 SHH SVIL PREPL PEBP1 CCL23 MAFB FTHL17 ROBO2 ADSS2 SNX7 TPK1 VRK1 CDCA7 RALBP1 RUNX3 VSIG4 EEF1A1 INSC TEKT1 KRTAP19-8 GFRA2 METTL15 ZMAT4 MGAT4A NXPE2 ACKR3 RPAP2 CCSER2 MAGEF1 CSMD3 TERF2IP EDIL3 IQUB TCF4 BATF3 POTEA ETF1 TMEM267 GATA3 MUC17 YTHDF3 FERD3L CLEC3A PARD3 KCNH7 DERA PODXL SAMD5 SNX29 TTC27 TLE4 AXIN2 PCDH7 ADAM28 ZNF804B FZD8 SLCO6A1 SLC27A4 CTSB TRHDE SRY PDS5B MELTF CFAP47 LNX1 SH2D4B RPL11 RPS6KA3 FGF23 EDNRB PHTF2 SSPN TMEM259 GRB10 EVA1A GLIPR1L2 SIGIRR KLC4 MAT1A THNSL1 EFCAB7 PACRGL CPA6 GCOM1 SH2D6 TMEM43 RPRM VAT1L ALDH1A3 TMTC2 MRPL36 PAGE1 PPP2CA TENT5A GOLGA6L1 NHSL3 RCVRN KATNBL1 LONP1 CALCR PLXNA4 RPGRIP1L FAM9A DUSP16 RAB3IP TPH2 CAP1 PIP4K2C C3orf62 OPN4 CHRNB4 QRSL1 C1orf94 CNTNAP2 MGMT ADRA1A WDR72 SC5D CD2 TMPRSS11F ARL5A SETDB2 SLC46A3 OR2M4 CNKSR3 HS6ST1 SLC10A2 PLEKHG1 SELENOP KLF4 DYRK1A ATP10B DIAPH2 ATP1A4 NUDT12 MIS18BP1 PEX11A GADD45B ETV5 MYO3A NDUFAF1 GOT2 TOP3B CSE1L SPATA16 AJAP1 CDH18 RAB23 TTC29 SCFD1 SMIM20 HCN1 RPL27A NSRP1 ESYT2 ACTBL2 MIOS DENND11 FOXB2 KIDINS220 CCNB2 NCAPG ACTR3B THBS2 POU4F2 HS3ST4 GDNF CLEC4G ZPLD1 SDK1 TSHZ3 OR4E2 LRPAP1 MTR GPR137C USH1C STRA8 RFPL4B ADAMTS19 TMPRSS15 RBFA SLC25A28 MIPOL1 ASTE1 SLC16A7 PLA2G2E PREP SNX19 KIRREL1 UBP1 CA5B SETD7 C2CD4B ARSJ TRIM23 ITGB8 PRAMEF8 JRKL CHGA SLC36A2 PICALM NECTIN1 SNTB1 ASZ1 PRKD1 PDK1 RHOU EQTN PEX12 GTSF1L PEX2 IRF8 TGIF2LY PLAC8 ATP5MC3 FSTL5 TNFSF10 ANKRD30BL EPHB2 GCFC2 CLINT1 DIP2A RANBP2 COPS2 BTD ZMYND8 CLEC4F TMPRSS3 N4BP2L2 CORO6 ZIC3 SLC25A51 ANKRD45 ARHGAP20 GK5 SEPHS1 ADCK1 MC2R FAM110B LSMEM1 CDKL1 SLC26A3 AMOT GABRA1 MYOM2 UNC50 UCK1 COPS7B BCAT1 TRPC7 CXCL13 SORCS1 SPRY1 FHDC1 FBL SPARC SELENOT CAVIN4 UBE3D SFPQ SF3B5 RTN1 OBI1 RFC3 HACD4 DMRT3 UBE2L6 AHR POLR3D NAV3 VPS41 ZNF217 STPG2 GOLGA6B RUNX1 FEZ2 APH1B C1QTNF8 APLNR CBX3 AREG TMEM40 SCN7A ZBTB24 ZNF423 NAT2 PLPP3 PTPRK REP15 STIMATE-MUSTN1 C4orf33 MTMR1 SGPP1 EXD3 SLC4A4 LTAP1 NAB1 FAM169A PCDH20 OSTF1 PYDC2 DNAJC11 CBLN2 CARD11 KHDRBS2 ATP8A1 NR3C2 IPO5 NLGN1 KLF5 CYLC2 CLDN2 AACS DEFB112 CD36 DTL CCNL1 RXFP3 C12orf75 NPL MKI67 C1QB SHISA6 NEDD1 DNAH17 BNC2 GPALPP1 CDC5L TINAG OPALIN CNTN6 GYPA B3GAT2 USP44 PI15 NRIP1 CRY1 TOX CMIP IL10RA LDB3 DUSP26 WDR36 FAM3C FEM1A FAM47B CNR1 FGG SEMA6A GTF2E1 ICA1 EIF3E PLA2G4A KCNJ2 CWC27 PEBP4 NDUFS6 PMFBP1 SENP6 NOAZFP COLEC10 NCR2 NALF1 DBF4 CENPC PEX11G KL PLEKHA8 MAGEC1

Column: jcav07p0214s1.xls-Raji-Downstream
Caption: **Additional File 1**  Table S1  Click here for additional data file
Genes (410): NOP10 KATNIP CYFIP1 ARFGEF2 HAX1 MOAP1 SMC2 G2E3 SPIN4 POU2AF2 SUDS3 UGT8 ALDH1B1 RHOBTB2 MB21D2 NUAK1 MTFR2 POU3F2 RASGRP3 DEFB136 MN1 UNC13D LPAR3 PKIA OR4F21 PLPPR1 ARHGEF25 SOX11 SASH1 MIS18A TMEM132B MESP1 GDAP2 NCOA3 CNEP1R1 EGFLAM ECT2 NCKAP5 TOP1 POU4F1 CENPC EPHA7 STMN4 BDH1 NUDT16 CUL2 DOK2 REG3G GIN1 LRAT CNPY4 CDKL3 AGPAT3 DCLK2 DAD1 SYT1 LGSN SGCG EDAR SNX13 UBE2E1 ACVR2A PTPRZ1 MAF SLITRK1 WAPL TPTE RPS29 GPRC5B COL12A1 PPP1R3A GFI1 RBPJ FOXK1 GC APBB1IP SLC12A7 DHRS12 ABCA7 MORC4 SFRP1 CDH8 TPSB2 DMRT2 MAGEC2 CRACDL PIK3R1 MAGEB16 DIO2 CELF2 STAU1 PLIN3 PXDNL SCN4B SARNP ZFHX3 PCDH9 NLN NRG3 CTTNBP2NL LRP1B XRN1 NTN4 TP63 FOXA1 GLCCI1 PRR22 BBS4 PHLDA1 RBBP6 EBF1 PLEKHH2 LNPK CLIC5 CYRIA CDK13 GGH POLQ RWDD2A SOX9 HAS2 XPNPEP1 CNKSR2 TMEM168 AKIP1 SLC36A1 SHISA9 LRRTM4 MGST2 ABHD17C DCLK1 EFCAB5 SRF EXOC4 KCNJ3 PCDH7 NEO1 ACSL3 MYOD1 SORL1 XIRP2 STRN TFAP2D C11orf58 FAM9B PACC1 PRR20C ABTB3 PSD3 DLD GPX1 FAT3 RSPH1 TOPORS TRPC6 CDK14 SYF2 GLS COPS8 SP3 MAGI2 UNC5D PLPP3 HNF4G IFNB1 CDPF1 TRPS1 KLHL3 RLF MYH13 PEA15 TNFSF8 GCNT4 GTF2F2 TMEM74 EDNRA KIAA0825 EBF3 SDR42E1 MCCC2 USP38 AP5Z1 EPHB2 ZNF358 SLC39A10 GRB14 IRX3 IRX4 KCNMB4 RPS4Y1 THUMPD1 VEPH1 LSM3 MGMT TMPRSS11B MAP4K5 SACK1B DESI2 PAIP1 NSMF SLIT2 RASL10B RAB31 ITPKA PLK2 C6orf120 ADAMDEC1 ADD1 SLC17A5 MARCKS USP36 ELAVL2 ABCB5 PREX2 FIG4 PTDSS2 HGF CDH12 ABCC2 DPY19L2 FAM47C DHX9 KCTD3 SLC6A15 MTRES1 EED CNOT6L INTS13 FRG1 RBM26 KIAA0319L BMPR1A FGF7 SCAF8 SCML1 FERRY3 CHSY1 SEPTIN5 CTTNBP2 ZNRF2 PSMC4 PLPPR5 TLE1 GRXCR1 VPS8 MAL2 SIX3 KCNMB2 CNOT4 CNOT12 IL15 ATOX1 NLGN4X DOC2B ACTRT1 STAM2 ACTL7B NAALADL2 YAE1 RFT1 RSL24D1 TRIM29 TSGA10 AP1S2 GJB5 TRIM2 ANAPC10 PSMC6 COCH CAND2 CNTNAP2 TATDN3 SLC39A14 HINT1 ATP10B ELOA FTCDNL1 PPIF FNDC5 HEMK2 LTBP1 MRPL19 TUBB8 VAMP3 PRAMEF6 FAM47A POM121L12 TSPAN5 TAFA2 ALDH1A2 ROBO1 SCN1A DNAH9 ZNF519 CHCHD3 SH3GL2 FYB2 C9orf72 AUTS2 OR2T33 CAMK4 JPH2 SRI GALNT7 MTPAP GPR19 DIRAS1 FAM3B MED27 LIG4 VAV3 USP3 HEPH CLEC4M NKIRAS1 KLHL8 C7orf33 MMRN2 AKAP12 PAM SSBP1 STK24 VAX2 NAF1 SOD1 ARRDC4 MANSC4 IBTK PDCD6IP MRPL46 STX11 TM9SF3 MYO3A OXR1 CDC25A RCBTB1 NDUFA5 AREG CLEC3A EVX2 OGFRL1 FAM81A FOXP4 NMBR USP25 ATXN7L3B NPY CENPK TEX35 MGST1 OR13F1 RAB4A RNGTT POTEH FAM20C ESR2 GABRG2 ARHGAP21 ADNP2 APOH MSC VPREB1 DYDC1 C16orf82 HPSE BLMH INTU PRPF18 CDH6 ANKRD30A DHRS7 CD101 HSPA9 ASAP2 CENPL IL5RA POLR1F TRIM56 ZNF543 IMPG1 SLC29A4 OPCML UBXN2B KL HTR2C GHRH LAMA2 ATG5 ROCK1 CEP78 HMGB3 CNTNAP4 MAP3K20 MTUS2 UBA6 TSPY2 FST RFC3 ERICH6 KCNA4 RPL10L CA8 ROR1 PLA2G2A DACH1 CCL18 EPHA6 KLHL4 NXPH1 PRMT2

Column: jcav07p0214s1.xls-Raji-Within
Caption: **Additional File 1**  Table S1  Click here for additional data file
Genes (215): PRKAA2 KCNIP4 RAP1GDS1 WDFY2 TAOK3 BDP1 ZNF460 HHIP DPH1 S100B CACNA1H SLC12A6 MTG1 SEMA3C RASAL2 NLGN1 DENND2B FTO MROH8 KCNJ6 SLC45A2 CACNA1B KRR1 NDUFS6 COQ2 TICAM1 PLCG2 TMEM132B TTC21B TIAM1 EBF3 CFAP47 RTF1 FIGN INKA2 JCAD KLHL20 PCNX4 TLL2 TTC27 AP2B1 ACSM1 BMPR1A CATSPERD MOB3B SAXO5 LNPK ZMIZ1 GDF11 UNK UBAP2L PREX1 BEND7 CRACDL CD209 TNFSF15 SNTG1 PCDH9 CASQ1 SHB MGAT4A NSL1 CNTLN FGF12 TMPRSS4 LTBP1 HIGD2B YARS1 URM1 MTHFD1L SH3BP2 GAS7 MTURN CD207 RAPGEF1 ERO1A GAD2 LRRK1 PDE7B WDR93 TOX2 STAP1 STARD13 NKD2 DLG1 WWOX GALNT13 AFF1 PTGFRN PRIM2 NTM PAGE4 TRHDE SUPT3H CNTN4 VIT INPP4B SFMBT1 SYNE2 CD99L2 UBASH3A DTX3 CHSY3 PPP4R1 CHCHD3 THADA CNN2 USP4 WDR27 SLC15A5 COBL AK9 SSX2IP PHF11 GNG7 STXBP5L EMC2 PTPDC1 RYR2 C5orf34 PIWIL2 TDRD6 PRDM1 PGM1 PPT1 ZMYM4 TTC29 UNC13C ANO9 MYO1E IQCK MYO6 KHDRBS2 CNOT2 ZRSR2 MAP4 ADAMTS6 SDK1 GALNTL6 FCGBP CADM1 MRPS35 NETO1 LCORL SOX6 FARP1 SLC6A4 LDB3 CSMD1 LMO4 MBOAT2 PTK7 DGKG CCDC138 NHS CAMKMT ARB2A ANKRD28 XPC WIPI2 NRXN3 NTNG1 PPP2R5A PAM FOXK1 GPR39 CAMTA1 TUBGCP5 CATSPERE GPR158 GALK2 UBE2E1 SSH2 GRID1 PGM3 SERPING1 ITPR2 TRAPPC13 CLASP2 ADAM22 CYTH1 BACH2 ENTPD8 BACE2 SNX10 CFTR CEP112 DYNC2I1 RIGI SPOCK1 NCEH1 RAPGEF4 ITPK1 NTRK3 KLF12 CREBL2 NKAIN3 CA12 AP4M1 PPARA FGF6 GTF3C1 MGMT POU6F2 PDS5B ARNT2 CPPED1 CACNB4 PCDH11Y PLXNA4 CRISPLD1 DMD NBEA COX15 DPP6
